Source: Rummagene, which extracts columns of genes from supplementary tables. Genes are given as human symbols even where the study used another organism, and not in the table's order.

Genes (57): ARID1A ARRDC3 ASXL2 ATM BAP1 BLNK C3orf70 CDH10 CDKN1A CDKN1B CDKN2A CNTNAP2 CREBBP DDX1 DNTT E2F8 ELF3 EPHA2 EPS8 ERBB2 FBXW7 FGB FGFR3 FOXA1 H4C13 HRAS IKZF2 ITK KLF5 KRAS LRP12 LRRCC1 MBD1 METTL3 NFE2L2 NFE2L3 NRAS PARD3 PHF3 PIK3C3 PIK3CA PRDM2 PROS1 PSIP1 PTEN RB1 RHOA RHOB RIMS2 RXRA SMARCA2 SMARCAD1 TAOK3 TP53 TRAF3IP2 TSC1 ZFP36L1
Column: MOL2-17-564-s006.xls-Sheet1-gene
Caption: groups. A total of 57 SMGs were identified by MutSig2CV (q < 0.1) (Table **S6**)  Table S6. Significantly mutated genes (SMGs) identified by MutSig2CV  Click here for additional data file

Paper: PMC10061287
